Source: Rummagene, which extracts columns of genes from supplementary tables. Genes are given as human symbols even where the study used another organism, and not in the table's order.

Genes (55): PDE6H, SDHB, NAGS, GPAT2, GTPBP6, AK2, UQCRH, HSD17B12, ZDHHC5, UPRT, GLUD1, ADSL, ITPKB, PTGR3, PIGZ, OSBPL5, NDUFA12, PUM2, RGL1, RAPGEF4, MDM2, TIMM17A, FABP1, AUP1, TIMM13, LCT, MAPT, GPX2, CDKN1C, NDUFAB1, CHMP5, UQCRB, SIRT2, ATP5MK, PLCB4, PDGFB, MT-ND4L, PCK1, IP6K3, ITIH5, RPS27L, SLC7A7, COXFA4, ARNT2, KRT18, UQCRFS1, TYR, FAAH, NPM2, SNX5, PYGB, ATP6V1G3, TIGAR, GBE1, BMP4
Column: BLOODA_ADV-2025-016155-mmc2.xlsx-Supplemental_table_3-Unnamed_99

Genes (54): TIMM22, PSTPIP2, MET, NDUFA2, PAX2, CRK, MT-ND5, PDGFRB, PTGIS, ITGA2B, UQCRH, ARSA, LAMB2, AVPR1B, HMGCS1, UQCRC1, IPMK, GPAT3, PLCD1, NDUFA3, NDUFAF1, RORA, GLUD2, CLDN1, BMP6, SDHD, ATP6V0E2, TP53, SLC7A8, FABP3, AXL, PDGFC, MSRB3, PDE7A, PLA2G6, MGST2, CYP3A4, NDUFA13, PCK2, UQCRHL, IVD, ITPKC, ATP5PB, ZDHHC6, UQCRFS1, B4GALT1, SLC2A1, OSBPL8, GCK, SLC25A1, WARS1, SCO2, RPS28, STK32B
Column: BLOODA_ADV-2025-016155-mmc2.xlsx-Supplemental_table_3-Unnamed_100

Genes (52): NDUFA3, ACADM, SLC30A5, SLC19A3, GPAT4, ACAT1, SLC2A2, ISYNA1, B4GALNT1, ELOVL5, GLUL, CLOCK, NDUFB10, FABP5, RXRA, UQCRC2, UQCRQ, USP7, SLC7A9, GPX1, RAP1A, MT-ND6, CLCC1, VAV1, GPI, LTC4S, ZDHHC7, NLGN4X, APEX1, NDUFAF2, GCKR, ANGPTL3, GAL3ST1, BMP7, FXN, PDGFD, KAT5, YARS1, SDHA, TIMM29, NDUFA9, PDK3, PLPP1, ARSB, NDUFA2, ATP5PD, MPPE1, RPS29, PLCE1, PDE7B, PCTP, UQCRH
Column: BLOODA_ADV-2025-016155-mmc2.xlsx-Supplemental_table_3-Unnamed_101

Genes (53): NDUFA1, SDHAF2, GPCPD1, WDR5, TIMM50, PLPP2, SIRT3, PTGS2, H2AZ1, SNAP25, NDUFC2, NDUFAF3, RPS3, BPI, SRPX, DLAT, HES6, PID1, WDR93, PABPC4, ITPKA, FKBP1B, PIK3R1, ACSBG1, ZDHHC8, PDGFRA, FAR1, CSAD, SLC25A10, UQCRFS1, ATP5PF, GNMT, TNF, PDE8A, COXFA4, PLCG1, GLB1, ELOVL4, YOD1, TPO, LCAT, RXRB, CMPK2, MET, IQSEC3, CITED2, BDKRB2, ARSD, PDX1, NAAA, UQCRHL, NDUFA8, PCYT1A
Column: BLOODA_ADV-2025-016155-mmc2.xlsx-Supplemental_table_3-Unnamed_102

Genes (52): NCF1, COX6C, PPARG, PIH1D1, FBXW7, NDUFA5, SLC25A26, RPS3A, TIMM8A, ZDHHC9, STK11, UQCRQ, NDUFAF4, ADGRE1, CNOT1, TSPO2, CRIP2, ZMPSTE24, SDHB, NEK3, GPX4, PLCG2, SIN3A, SBNO2, GLB1L, ARSF, GPLD1, PDGFRB, ATP5PO, PDE8B, BLTP1, CDKN1A, LCLAT1, PLPP3, GOT1, BECN1, TGFBR2, BRCA1, UQCRH, TSPAN32, VLDLR, PCYT1B, PIKFYVE, CYP7A1, ITPKB, NAGA, IDH3A, CYP4A11, MTFR1, PDZK1IP1, NDUFA7, NDUFS4
Column: BLOODA_ADV-2025-016155-mmc2.xlsx-Supplemental_table_3-Unnamed_103

Genes (47): SDHC, PDE9A, BCKDHB, BRINP3, ELOVL5, PNPLA1, PLCH1, GATA2, ARSG, PEAR1, PINK1, HP, ATP6V0C, BLTP3B, NDUFAF5, ADH4, PCYT2, HSD17B8, FGF2, GLCE, RPS4X, UCP2, HDAC2, PTGS2, NDUFA6, GOT2, SIN3B, NEU1, ZNF692, GPX4, UQCRQ, NDUFS4, ITPKC, MT-ATP8, PPARA, COX8A, PIK3CA, SLC25A4, MTFR1L, BTG1, NFE2L2, PYGL, STX1A, CNOT2, TIMM8B, GBGT1, LDLR
Column: BLOODA_ADV-2025-016155-mmc2.xlsx-Supplemental_table_3-Unnamed_104

Genes (47): CDKN1B, PRKAA1, HK2, MTFR2, HADHA, CALN1, PEMT, PFAS, LIPH, ELOVL2, ARSH, IRF7, ATP6V1A, PLCH2, FGF21, PLCG2, PINK1, INMT, PARVB, NDUFS3, BMP6, SLC39A8, NDUFA5, BCKDHA, GLYCTK, TIMM9, PIK3R1, PTGS1, HPS1, STXBP1, DLD, NDUFAF6, PI4KA, GPT, TERF1, RPLP1, SLC27A1, RPS4Y1, NFS1, PARK7, CNOT9, NDUFA7, SDHD, BTK, LCAT, PPM1L, NEU2
Column: BLOODA_ADV-2025-016155-mmc2.xlsx-Supplemental_table_3-Unnamed_105

Genes (47): RGN, NEU3, SUCLG2, FIG4, SLC25A12, HS2ST1, PLCL1, TMEM102, CNOT7, NDUFAF7, SMARCD3, BSCL2, SYT5, ALOX5, GPT2, ATP6V1B1, SCMH1, RPS4Y2, PGS1, PI4KB, GNPDA1, ELF2, ATP6V0B, ACSBG2, KCNK5, PKLR, DUS3L, CITED2, COXFA4, NDUFA1, PRKAA1, ARSI, HADHB, C2, LCLAT1, NDUFA8, COL1A1, PCNA, HDHD5, PLIN5, PIK3R2, LIPI, ETS1, ELOVL3, NFU1, SUCLA2, NDUFAB1
Column: BLOODA_ADV-2025-016155-mmc2.xlsx-Supplemental_table_3-Unnamed_106

Genes (46): NDUFB1, FITM2, PLCL2, PLCB4, UGDH, CYFIP1, GYS2, SRC, GNPDA2, ATP6V1B2, PIK3AP1, MPO, PIM3, NDUFS1, PON3, GBE1, C1QTNF1, CA9, SLC27A2, SLC25A13, ACSS1, CYP4A11, PKM, HEXB, PHOSPHO1, NDUFA9, PRKCD, SUCLG1, NDUFA3, LIPH, SLC25A33, LAG3, NGLY1, NEU4, GRHPR, RPS5, LPCAT1, TALDO1, ATP6AP1, NDUFA10, MGLL, SP1, ARSJ, TMEM11, PTPRA, CPS1
Column: BLOODA_ADV-2025-016155-mmc2.xlsx-Supplemental_table_3-Unnamed_107

Genes (46): GNS, LIPI, NOS3, PRKD1, RPS6, LPCAT2, GMPPB, G6PC1, TKT, TMEM14A, ATPSCKMT, NDUFA11, ITGA2B, CACTIN, PLA2G6, NSMAF, TNF, CPT1A, PPARA, PIK3C2A, C2CD2L, HMGCS1, GPX4, PI4K2A, ARSK, ECE2, HEXA, SLC25A18, NECAB1, ALOXE3, PLA2G4A, PNP, SURF1, NDUFAB1, BCL2, UCP1, TLR6, PPARD, AGTRAP, PLCZ1, FBLN1, NDUFB10, NDUFA2, GSR, ACOX1, SREBF1
Column: BLOODA_ADV-2025-016155-mmc2.xlsx-Supplemental_table_3-Unnamed_108

Genes (46): PRCP, PNPT1, VAMP2, NDUFAF1, PIK3C2B, MAPT, TACO1, ZNF483, SREBF2, ELOVL6, PRKD2, APOE, NDUFB11, C3, PIN4, TOMM20, NDUFA12, GSTZ1, SLC8A1, ARSL, EHHADH, GOT1, SLC25A22, RPS7, CREB1, HMGCS2, ECHS1, SLC2A1, LPCAT3, CALCOCO1, HDAC6, MRPS22, NR4A2, PLD1, NDUFA1, ORMDL1, NANP, CBR4, PI4K2B, GAL3ST1, LPCAT1, BAAT, PPARD, DGKZ, LRRC37B, CSNK1D
Column: BLOODA_ADV-2025-016155-mmc2.xlsx-Supplemental_table_3-Unnamed_109

Genes (47): POLA1, GYS1, ORMDL2, GALR2, ACO2, LPCAT4, MMP2, PLD2, CRHBP, HAAO, PRDX2, NDUFA13, PIK3C2G, ALDH1A1, OAT, RPS8, NDUFB2, NDUFB1, TNFAIP3, ARV1, HEMGN, CRYAB, PI4KA, SULT2A1, IL18RAP, SLC25A51, LPCAT2, OLAH, GYPB, NDUFC2, PRKD3, COX6C, GOT2, HTR2A, ELOVL7, BAD, IGFBP2, CAV1, TFRC, PPARGC1A, TIMM22, TOMM22, MLXIPL, CALCR, GSTP1, EGFR, ATXN1
Column: BLOODA_ADV-2025-016155-mmc2.xlsx-Supplemental_table_3-Unnamed_110

Genes (47): RELA, HAL, POLA2, BCL2L1, HSD17B4, MAP1LC3A, ADGRG6, MT-ATP8, GOLT1A, NDUFB3, ORMDL3, BEND3, PLD3, RPS21, TOMM40, LPCAT3, PPARA, MTCH2, ASAH1, NDUFC1, FAM20C, HTR2B, RPS9, PI4KB, TBL1X, CRY1, ADM, CASP6, GDE1, PRKCD, PPP3CA, CALM3, PIK3C3, HADHB, SAMD8, TIMM50, SESN3, NDUFB10, NDUFA2, CD36, MMP3, LPGAT1, OTC, SNCA, BIRC2, GPC1, CD74
Column: BLOODA_ADV-2025-016155-mmc2.xlsx-Supplemental_table_3-Unnamed_111

Genes (47): RARS1, GDPD1, NDUFB2, PIK3CA, ALDOA, NDUFAB1, CDS1, CAMKK2, MTLN, HTR2C, PAH, TLR2, CALR, MMP9, NDUFB4, PPP3CB, HAO1, TOMM5, RPSA, PYGM, PIK3C2A, TBL1XR1, PRKN, PNPLA8, BPGM, MYH10, GOLGA7, NDUFA3, TXN, LPCAT4, COBLL1, TIMMDC1, CD44, GPC2, HADHA, MIPEP, PLD4, OSBP, SCCPDH, ASAH2, HADHB, CRY2, ALOX12B, SESN1, LPIN1, POLD1, SOD2
Column: BLOODA_ADV-2025-016155-mmc2.xlsx-Supplemental_table_3-Unnamed_112

Genes (46): SLC25A17, ALDH1A1, GDPD3, PIK3CB, TGS1, PIK3C2B, NDUFB5, PRKAA1, AWAT1, PC, SESN2, HYCC1, COXFA4, AOAH, PLD6, SLC25A1, NDUFB3, ARMCX1, PTGES2, MPO, TAFAZZIN, P2RX1, POLD2, BPNT1, CAMP, SYK, EEF1B2, TK2, SGMS1, MAPK9, LPIN2, GMPPA, HDC, SARS1, PTK2B, GPC3, METRNL, CDS2, SLC2A3, CRP, TOMM6, MTTP, SUPV3L1, LPGAT1, DLD, CSF2
Column: BLOODA_ADV-2025-016155-mmc2.xlsx-Supplemental_table_3-Unnamed_113

Genes (45): MGLL, TMEM126B, PIK3C2G, HYCC2, NDUFA5, CLEC3B, PCBD1, ACAA2, HGD, PNLIP, LPIN3, CSF3, PTGES3, AWAT2, SGMS2, TOMM7, GK, PTGS2, HADHA, THRAP3, CEACAM1, LPIN1, UQCC3, CAPN2, PON3, ACOX2, NDUFB6, P2RX7, MYLIP, AKAP13, MAPK8, VLDLR, SLC7A8, RAB27A, NDUFB4, GPC4, POLD3, CACNB4, PRKAA2, SCLY, MPV17, B3GALNT1, PIK3CD, ME1, SLC25A3
Column: BLOODA_ADV-2025-016155-mmc2.xlsx-Supplemental_table_3-Unnamed_114

Genes (45): POLD4, PIK3C3, SGPL1, B3GALNT1, PRKACA, IRAK3, BDH2, MID1IP1, PTGS1, BLVRA, CEL, NDUFB5, NDUFB7, LPL, SLC2A5, CST11, HYOU1, TOMM70, SIRPA, MAPK7, PEMT, PCCA, IDH1, SECISBP2, BECN1, MBOAT1, RAC1, CARD16, GPC5, HIBADH, MPV17L, PNLIPRP1, ASH2L, GK2, ALAS1, BIN2, PIK3CG, ADGRG6, PGM2, TMEM70, UQCR10, TIAM2, NPC1, CARD11, NDUFA6
Column: BLOODA_ADV-2025-016155-mmc2.xlsx-Supplemental_table_3-Unnamed_115

Genes (45): TRIT1, ALDH9A1, LY86, SEPHS2, KPNA4, HIBCH, BTC, COX4I1, GK5, PIK3IP1, IDI1, ME2, NDUFA7, DCPS, PDPR, SGPP1, TP53, PRKCE, PCCB, MBOAT7, B4GALNT1, CTR9, UQCR11, NDUFB6, CARMIL1, NPC1L1, CERT1, NDUFS8, POLE, NME4, PGAP1, MBOAT2, GLS2, SH3TC1, NDUFB8, RAC2, GPC6, HSF1, TNFRSF21, NR1H2, HK2, ACOX1, MPV17L2, PIK3CA, PNLIPRP2
Column: BLOODA_ADV-2025-016155-mmc2.xlsx-Supplemental_table_3-Unnamed_116

Genes (46): MSR1, NDUFB7, GSTP1, PDE8A, CTSG, GNB3, CASK, ZNF266, TRIB3, SEPSECS, PCK1, IDI2, MBOAT7, PGAP2, CYP2A13, RHOA, GUSB, ETFA, PIK3R1, NDUFS7, PTPRN, SCD5, CARD8, CES1, PIK3CB, MT-ND5, PHYH, UQCRB, FH, EHHADH, MFSD2A, TRMT10B, NDUFB9, SGPP2, BAAT, TRMT5, HNMT, NDUFA8, NPC2, GPI, BRS3, UTF1, PNPLA1, CDT1, RPS3, POLE2
Column: BLOODA_ADV-2025-016155-mmc2.xlsx-Supplemental_table_3-Unnamed_117

Genes (45): GUSB, GUCY2D, UQCC3, TXNRD1, MAPK1, PDHA1, PI4KA, POLE3, PGAP3, DHRS3, PNPLA2, NDUFA9, ALOX5, DNM1, IDS, NDUFB8, MFSD2A, RIPK1, MT-ND6, NDUFC1, AKR1C3, SIRT3, PTPRN2, ETFB, CX3CL1, HK1, CARM1, PCCB, PIK3CD, PIK3R2, NDUFS6, CETP, UQCRC1, NAXE, MAP3K5, NR1D1, IFI6, IMPA1, CBFA2T3, HOGA1, TRMU, GNPAT, BCHE, ECHS1, SLC37A4
Column: BLOODA_ADV-2025-016155-mmc2.xlsx-Supplemental_table_3-Unnamed_118

Genes (45): CFHR4, NDUFS4, IMPA2, PLD4, YIF1B, UCP3, SLC30A5, NDUFC2, CX3CR1, PDHX, PGAP4, BDH1, NFKB1, POLE4, ACSBG1, ADH1C, UGT1A9, PDGFRB, MTO1, MT3, GYG1, AKAP12, NR1H3, NR1D2, GAS2L1, TSFM, VDAC2, NDUFB9, GPAA1, HPD, PIK3R5, UBA52, UQCRC2, GNAI3, RIPK3, PIAS2, RAB11B, NDUFAB1, LUC7L3, CD38, STAT6, PIK3CG, MIOX, CASP1, PNPLA3
Column: BLOODA_ADV-2025-016155-mmc2.xlsx-Supplemental_table_3-Unnamed_119

Genes (43): PDP1, CASP3, SMS, INPP1, NECTIN2, PNPLA4, APOC3, PIGA, MYB, HSD17B10, GAS7, MAPK3, CYP2F1, ACOX3, PIP5K1A, PIK3R1, NDUFAF1, TRO, MPPE1, SMPD1, MRPL4, NDUFS3, CFTR, CXCL1, NOXO1, TXN2, GYS1, GYG2, NR1H2, ZNF205, GPAM, UQCRFS1, BDH2, HPGD, CLPX, NDUFS1, CHST6, POLR1A, PDGFRA, RAB11FIP2, RNF41, NDUFC1, NFKBIA
Column: BLOODA_ADV-2025-016155-mmc2.xlsx-Supplemental_table_3-Unnamed_120

Genes (42): NDUFS2, PIP5K1B, MTM1, PET117, FABP5, NDUFB1, ODC1, NKX3-1, CSRP2, GPAT2, NCF1, TPI1, NDUFC2, MGAT4B, PNPLA5, ACSS2, PNPLA8, POLR1B, CXCL10, ATP2A1, HYKK, RAB11FIP5, SMPD2, CHKA, PIK3R2, PRCP, ACSBG2, NQO1, ADPRS, CSF2RB, MOGAT1, COASY, CASP8, BMAL1, PIGB, GYS1, ROMO1, NR1H3, INPP4A, SLC38A1, UQCC2, MRPL3
Column: BLOODA_ADV-2025-016155-mmc2.xlsx-Supplemental_table_3-Unnamed_121

Genes (43): BMX, CASP9, GPAT3, CROT, GCH1, PPARD, INPP4B, PIK3R3, IARS1, NET1, POLR1C, THBS1, PTGES2, PIP5K1C, EEF1B2, UQCRH, RAP1GDS1, MOGAT2, GYS2, NR1H4, NDUFS3, SERPINB1, NDUFB10, SMPD4, NMB, PGAM1, MRPL2, NDUFS1, PHGDH, DOCK10, PNPLA6, CXCL11, TTC7A, CIDEA, SCD, CASP6, SIRT2, PIGC, RACK1, HGF, TNFRSF10B, NDUFC2-KCTD14, MTMR1
Column: BLOODA_ADV-2025-016155-mmc2.xlsx-Supplemental_table_3-Unnamed_122

Genes (44): PLAU, INPP5A, PIRT, NFE2L2, VARS2, PNPLA7, SIRT5, CIDEC, PIK3R4, MB, PON3, RAF1, PGAM2, NDUFS4, PTGES3, CASR, NR1H2, NR5A2, PTPRE, PCBD1, SLC25A5, ETFDH, UQCRHL, CPA3, GPAT4, IDO1, PIGF, IDS, APOC2, MTMR14, SIL1, NDUFS1, POLR1D, HDAC6, SLC25A21, SPHK1, NDUFB11, ZNF580, CXCL13, HAS1, TPM1, CTNS, CARM1, MOGAT3
Column: BLOODA_ADV-2025-016155-mmc2.xlsx-Supplemental_table_3-Unnamed_123

Genes (42): S100A6, NDUFS5, HAS2, PHOSPHO2, PLEKHA1, DCAKD, PITPNM2, UQCRQ, NME8, PNPLA8, HSD17B4, IDO2, INPP5B, CLN3, NR1H3, ECHS1, PIK3R5, PPIF, EGFR, CAT, MTMR2, MCTP1, AKR1A1, HAAO, GPCPD1, SPHK2, POLR1E, SLC18A2, NUS1, ACP6, APOC1, PGM2, PIGG, NDUFB2, MPPE1, EFNA1, CXCL2, SLC25A12, AKR1C3, CAV1, NDUFS2, RBM4
Column: BLOODA_ADV-2025-016155-mmc2.xlsx-Supplemental_table_3-Unnamed_124

Genes (42): PYGL, MTM1, DCK, GPD1, DCN, CBR1, SMTN, CAV1, PDIA6, NDUFB3, DPEP1, DLST, MTMR3, PNPO, CLN8, SLC25A33, NDUFS3, PARL, OR10J5, NDUFAB1, PIK3R6, POLR1H, ATP7A, HACD1, NTSR1, PLA2G2D, PRKAA2, PLCB1, RFX6, IL4I1, HAS3, SPNS2, DLD, AKR1C2, INPP5D, NDUFS6, VPS54, NOS3, IDH3B, PRDX6, PIGH, CXCL3
Column: BLOODA_ADV-2025-016155-mmc2.xlsx-Supplemental_table_3-Unnamed_125

Genes (41): PLCB2, CBR4, MTMR1, INPP5E, ALDOA, NUS1, CBL, HPGD, ADAM9, NQO1, PIKFYVE, HEXA, SPTLC1, GPIHBP1, PROCA1, SLC30A10, NDUFS4, ATP6V0C, INMT, ORMDL1, SELENOT, PDHB, PLP1, SLC37A4, BNIP3, MTMR4, GNAI2, ME3, PLTP, POLG, CYB561, AKR1C4, HAX1, POLR2A, NDUFB4, PIGK, DCXR, CLPTM1L, GPM6B, NDUFS7, CXCL5
Column: BLOODA_ADV-2025-016155-mmc2.xlsx-Supplemental_table_3-Unnamed_126

Genes (41): POLR2B, CLU, NDUFS8, SERPINF1, HSD17B7, ORMDL2, CCDC62, MTMR14, SLC25A11, IVD, CCNC, NDUFS5, PEX13, PGM1, KIF2A, ANKRD9, SMPD1, GPLD1, S100A7, CXCL6, INPP5F, PIP4K2A, OSBPL11, HEXB, TANK, PIGL, SPTLC2, PON2, HMGCS2, NDUFB5, GATAD2B, MTMR6, DDIT4, PPM1K, SLC5A3, RHAG, NUDT15, PCGF2, RCN1, PLCB3, DUOX1
Column: BLOODA_ADV-2025-016155-mmc2.xlsx-Supplemental_table_3-Unnamed_127

Genes (41): AKR1C3, HGSNAT, GPX1, PIP4K2B, NDUFV1, INPP5J, MTMR2, CHAF1B, NDUFS6, SYTL4, SLC7A6, EREG, SMPD2, LTC4S, SNCA, ZNF467, MRPL9, PLCB4, IYD, SPTLC3, NDUFB6, PIGM, POLR2C, CD36, PXN, OSBPL6, ELF3, XDH, PRDX1, SIDT2, SLC25A4, OSER1, TPI1, ORMDL3, PON1, CPT1A, MTMR7, FABP1, CCL19, DERA, CXCL8
Column: BLOODA_ADV-2025-016155-mmc2.xlsx-Supplemental_table_3-Unnamed_128

Genes (41): DGAT1, OSBPL8, EDN2, APBB1, INPP5K, NDUFV2, FBLN5, POLR2D, BPHL, CCL2, NDUFB7, NDUFS7, CFLAR, MTMR3, ALPP, HK1, PIGN, PLCD1, SMPD3, PER2, FXN, MRPL12, ME2, HADHA, ADORA2B, SIN3A, PCSK9, PRODH, XPR1, MVD, CPT1B, PARK7, CXCL9, SOD1, SLC5A10, DUOX2, SPTSSA, HSD17B3, CDIPT, PIP4K2C, KARS1
Column: BLOODA_ADV-2025-016155-mmc2.xlsx-Supplemental_table_3-Unnamed_129

Genes (39): HSD17B4, PIGO, ASIC4, MTMR4, CCL21, SIRT1, CYP1B1, MVK, SMPD4, OXT, SOD2, PNMT, FABP3, STK17B, PTS, TFF3, PIP4P1, SPTSSB, ANXA2, DNM1L, P2RY2, HDHD5, HK2, NDUFV3, POLR2E, SLC25A6, DGAT2, NQO1, CPT2, PAWR, NDUFB8, KMO, PSAP, PSAT1, NDUFS8, PLCE1, CDK19, PLA2G10, INPPL1
Column: BLOODA_ADV-2025-016155-mmc2.xlsx-Supplemental_table_3-Unnamed_130

Genes (41): ST3GAL1, P2RX4, CPTP, B3GNT3, IP6K1, NDUFB9, PDP2, CD40LG, PIP5K1A, POLR2F, KYAT1, MTMR6, NNT, KLF4, CYP24A1, CD34, PSPH, PIGP, NQO2, IDH3A, CDK8, SPHK2, ABL1, PLA2G12B, DUSP1, GNAI1, NDUFV1, ZNF83, SMPDL3A, PLCG1, CCL3, ALOX12B, SLC12A6, FH, DGUOK, CRYZ, PAX2, HK3, HTR2A, SLC39A4, NR1H4
Column: BLOODA_ADV-2025-016155-mmc2.xlsx-Supplemental_table_3-Unnamed_131

Genes (41): HOXA2, SLC12A7, HMMR, HTR2B, STK17A, CARD19, NUS1, NUBPL, DHTKD1, PCGF2, CYP26B1, PABPC4, HMGCL, KYAT3, NDUFV2, ST3GAL2, PIP5K1B, POLR2G, PLCG2, GPAM, NDUFB8, NDUFC1, MTMR7, P2RX7, CRABP1, APAF1, CDS1, PFDN5, PLSCR3, RIPK1, PIGQ, DEPDC1, PTGS1, PTS, GCH1, SMPDL3B, GAA, SOD3, CCL5, IP6K2, HSD17B12
Column: BLOODA_ADV-2025-016155-mmc2.xlsx-Supplemental_table_3-Unnamed_132

Genes (40): P2RX7, KYNU, BMP6, PTGS2, PLCH1, CHST1, GPX4, ST3GAL3, HTR2C, KLF2, CYP27B1, PNPLA1, SRI, OGDH, PIGS, TP53INP2, QDPR, OCRL, ECHS1, SLC29A1, MRPL41, SYK, CDS2, ECT2, GSTA1, NOS3, NDUFC2, PIP5K1C, POLR2H, NDUFV3, PCSK9, IP6K3, PCNA, NR1H2, PGAM2, DIP2A, HPSE, CCN2, CRABP2, ZBTB17
Column: BLOODA_ADV-2025-016155-mmc2.xlsx-Supplemental_table_3-Unnamed_133

Genes (40): PLAGL1, CYP7A1, BGN, CEPT1, LARS1, ORMDL1, CCNA2, ZNF652, HYCC1, PCBD1, IPMK, PDCD10, PLCH2, PNPLA2, PLA2G10, ANKZF1, SLC2A2, PNPLA3, LTC4S, HPSE2, DLAT, MAPK13, PIGT, SLC25A10, NOX4, POLR2I, NDUFC2-KCTD14, BNIP3, CRH, ST3GAL4, TFAP2A, NR1H3, RRM2B, AMT, PDHA1, RARRES1, PISD, PNMA6A, CASP2, OAT
Column: BLOODA_ADV-2025-016155-mmc2.xlsx-Supplemental_table_3-Unnamed_134

Genes (40): NQO2, NDUFC2, REL, NR1H4, PDGFD, HYCC2, PNPLA3, ORMDL3, ST3GAL5, PITPNB, POLR2J, PLA2G3, HSD17B8, LIAS, DLD, NDUFB7, SOD1, NDUFS1, PLAUR, CYP7B1, CRAT, CCND1, CCND2, LDB3, CYTL1, AKR1C3, CERK, CBX8, PDHA2, TGFB1, ISYNA1, ANG, SLC39A14, PIGU, PLD1, D2HGDH, HS2ST1, SARDH, CRHR1, MUC1
Column: BLOODA_ADV-2025-016155-mmc2.xlsx-Supplemental_table_3-Unnamed_135

Genes (40): PDGFRA, PLA2G4A, ZNF654, NPM2, OSBP, DAB2, WDR26, NDUFB6, APOBEC3C, MTX1, CCR5, ALDOB, PDHB, PITPNM1, PLD2, SLC9B2, FABP1, LIPT1, PTGS1, DLG1, PECR, IMPA1, ITPKA, POLR2J2, MAPK14, TGFBR2, PIGV, NDUFC1, HS3ST1, ST3GAL6, FOS, FANCC, P4HA2, PNPLA4, OCRL, ACSS1, SCO1, CERS1, NDUFS2, CROT
Column: BLOODA_ADV-2025-016155-mmc2.xlsx-Supplemental_table_3-Unnamed_136

Genes (39): CBR3, THBS1, RXRA, NDUFB5, SOD2, IMPA2, ITPKB, ANGPTL4, PITPNM2, PNPLA5, AMPD3, DLG2, NDUFS3, SLC25A15, DLX6, PRDM16, HS3ST2, POLR2J3, CRP, ATF7IP2, EEF2, PLEKHA1, PDK2, FADS2, CERS2, CCR7, DAB2IP, LIPT2, ST6GALNAC3, ACSM3, PIGW, P3R3URF, PDHX, SMAD4, SLC27A1, CRYGD, PARK7, SKIC3, PLA2G6
Column: BLOODA_ADV-2025-016155-mmc2.xlsx-Supplemental_table_3-Unnamed_137

Genes (40): ST6GALNAC4, CD14, AOC3, PDIA5, SLC25A17, ALDOA, NDUFS4, BMP8A, ANXA4, ACAA2, PDK1, HS3ST3A1, MARS1, SLC19A1, CKS1B, PNPLA8, PITPNM3, SMARCA4, EFHC2, CRY1, PINK1, PIGX, PLXNB1, PCYT1A, DAG1, TIMM9, INPP1, F3, PLA2R1, MAP7, PCK1, DLST, TIGAR, MT3, ALOX5, PEX10, POLR2K, SOD3, CERS3, ITPKC
Column: BLOODA_ADV-2025-016155-mmc2.xlsx-Supplemental_table_3-Unnamed_138

Genes (40): LCAT, MAT1A, DMAC2L, ST6GALNAC5, PCYT1B, SLC25A13, CERS4, DCN, HAX1, POLD1, TPSAB1, CCS, ATOX1, PEAR1, HS3ST3B1, MDH1, DAXX, SLC25A20, CRY2, POLR2L, BMP7, PDK2, AGT, PEX12, KCNQ5, INPP4A, PLA1A, NDUFB4, PPARD, PLIN2, IRS1, PHGDH, PIGY, GPR87, SMARCB1, TLR4, NDUFS5, CHST4, PCK2, CD180
Column: BLOODA_ADV-2025-016155-mmc2.xlsx-Supplemental_table_3-Unnamed_139

Genes (40): SOD1, PPARG, SOX4, DNAJC30, LCLAT1, PDK3, PLA2G10, HS3ST4, CERS5, INPP4B, TLR6, POLR3A, AXL, ADORA2B, LAT2, IRS2, ST6GALNAC6, SLC25A15, ADHFE1, PCYT2, GNAO1, PINK1, PIGZ, CYP19A1, NDUFB3, PEX13, PDE9A, PLIN3, LCT, MDH2, MCCC1, PCYT1A, NT5M, PCCA, DDIT4, NDUFS6, ALOXE3, PPP1R16B, CD274, NPR3
Column: BLOODA_ADV-2025-016155-mmc2.xlsx-Supplemental_table_3-Unnamed_140

Genes (40): INPP5A, GCSH, PDK4, MCCC2, HS3ST5, P2RX7, PRKAA1, PDGFA, FADS2, TIMM13, FER, SRF, FLT3, CERS6, LDLR, DLD, AADAT, CYP4A11, CBR4, PREX2, DNM1L, PLA2G15, MYH9, DDRGK1, SMARCD3, PLIN5, CNN2, NDUFS7, PLEC, TST, CD36, ATP6V0A1, APEX1, PLA2G12A, PEX14, SLC25A4, ST8SIA1, TNF, PCYT1B, POLR3B
Column: BLOODA_ADV-2025-016155-mmc2.xlsx-Supplemental_table_3-Unnamed_141

Genes (39): SRI, TFF2, SESN2, PRKAA2, SPTA1, POLR1B, B4GALT7, CYP4F2, H2BC21, DNPH1, RERE, MPST, NDUFS8, PLA2G6, PRR5, ST8SIA2, IL6, CD38, INPP5B, SLC30A10, IDH3G, PINK1, OLAH, POLR3C, TP53, CERT1, PDGFB, PLTP, PDP1, ALDOC, PCYT2, PLA2G15, POLG2, KHDRBS3, DDX17, HS3ST6, NDUFB2, LGALS13, PEX2
Column: BLOODA_ADV-2025-016155-mmc2.xlsx-Supplemental_table_3-Unnamed_142

Genes (39): TRAP1, UNG, CD55, PDGFA, INPP5D, MMAA, ETFDH, MIX23, ANGPTL4, DDX5, PDP2, HS6ST1, GGT1, NR4A3, PEMT, CGA, POLR3D, PLA2G1B, MRI1, H3C2, PCCB, MITF, IFI44, MET, LIPC, STX4, ERG, CCS, CYP7A1, PRR5L, PNPLA2, DPYD, PLPP1, ST8SIA3, NDUFV1, SLC7A7, PEX5, POR, RALY
Column: BLOODA_ADV-2025-016155-mmc2.xlsx-Supplemental_table_3-Unnamed_143

Genes (38): SLC25A10, CH25H, PTGES2, PPARGC1A, ADAM32, POMC, EFL1, INPP5E, PINK1, CYP8B1, DDX54, NDUFV2, SPR, ACAA1, MTAP, TSPO, PTAFR, DLST, RBP1, STXBP3, LIPG, CHST2, PGAP1, ST8SIA4, PLA2G2A, PDPR, STK17A, G0S2, CD6, PDGFB, CARD9, LGALSL, HS6ST2, LAPTM4B, POLR3F, STK24, ALDOB, PLPP2
Column: BLOODA_ADV-2025-016155-mmc2.xlsx-Supplemental_table_3-Unnamed_144

Genes (39): NDUFB1, ST8SIA5, TIMP1, FMO1, PGAP2, DAB2, NDUFV3, CD44, PJVK, STK25, TUSC2, PTEN, PUM2, CCK, AFF3, SUCLG1, PEMT, RCN3, STXBP4, POLR3G, INPP5J, CD68, KBTBD8, DEFA1, INPP5F, HADH, LALBA, MTR, PTGES3, PLPP3, EIF6, PLA2G2D, CHAT, LEP, HS6ST3, PM20D1, PON1, SLC25A12, LIPH
Column: BLOODA_ADV-2025-016155-mmc2.xlsx-Supplemental_table_3-Unnamed_145

Genes (39): FBP2, TIMM10, HSPG2, PGAP3, F2RL1, TALDO1, SLC25A5, DEFA1B, TH, ST8SIA6, PTK2, TYROBP, NIPSNAP2, GAD2, DBI, ALDOA, GUCY1A1, PPARD, PNLIPRP2, MMRN2, ELOVL1, CHD9, MID1IP1, RPP40, MTRR, INPP5J, PLA2G2E, PPARA, RORA, PGAP1, QDPR, POLR3GL, LIPI, CDK2, FADS1, CD80, HACD1, PKD2, PIM2
Column: BLOODA_ADV-2025-016155-mmc2.xlsx-Supplemental_table_3-Unnamed_146

Genes (37): SLC25A11, TARS2, PPARG, PLEKHA1, CD86, SCD5, BRWD1, RXRA, ELOVL2, PGAP4, PGAP2, PTPN13, B4GALT4, RTN4, RDH16, DENND5B, MRPS30, CHKA, GHSR, CAT, HYAL1, TMEM9, NNT, LCN2, INPP5K, GAPDH, TLCD3B, DHCR7, DEFA3, FABP1, PLA2G2F, TRA2B, POLR3H, UCP1, PNPLA1, LPCAT1, NAALAD2
Column: BLOODA_ADV-2025-016155-mmc2.xlsx-Supplemental_table_3-Unnamed_147

Genes (38): PGAP3, TAT, AKR1C3, DGAT1, PLK3, PLA2G3, MDM2, NAGS, RAP1A, INPPL1, CREG1, PHYH, PRAP1, CCDC28B, HYAL2, TM9SF2, VDAC1, POLR3K, TREM2, SCRIB, NOP53, SCO2, ELOVL3, LPCAT2, SLC25A13, FBP1, PTPN6, CD96, SCO1, PDHB, PGS1, PPM1L, DEFA4, SAR1B, SLC25A4, GSTZ1, NR2C1, CHKB
Column: BLOODA_ADV-2025-016155-mmc2.xlsx-Supplemental_table_3-Unnamed_148

Genes (37): FXN, PGAP4, PPARGC1B, NUPR1, PRELID1, CHST2, BCL2, FABP2, FPGS, ASPNAT, ELOVL4, SERPINB8, SCO2, DEFA5, PPP2CA, COX5B, CDC73, RASGRP1, TRPM4, CHPT1, ANXA3, PPAT, TMEM126B, PLA2G4A, UGCG, SCARB1, PLEKHA5, DGAT2, INSIG1, PI4K2A, AGTR1, SDHA, CYP4B1, XDH, ALDH9A1, LPCAT3, HYAL3
Column: BLOODA_ADV-2025-016155-mmc2.xlsx-Supplemental_table_3-Unnamed_149

Genes (37): UGT8, STX16, IDS, OGDH, NDUFAB1, SDHAF2, CDK19, PLA2G4B, SUCLA2, CYP8B1, ACOT11, ZC3H12A, PRKCD, NFE2L2, PPIF, DEFA6, PGS1, LPCAT4, PPP2R1A, MUC1, TUNAR, RELN, ELOVL5, KCNK5, PRIM1, INSIG2, SDHA, PI4K2B, CHST3, SEC24A, DISP3, TMEM70, PRPS1, CIDEA, SLC25A14, EPOR, COX5A
Column: BLOODA_ADV-2025-016155-mmc2.xlsx-Supplemental_table_3-Unnamed_150

Genes (36): PPP1R15B, IDUA, ZNF205, TWNK, MFN2, HLA-DMA, APEX1, DRD2, PI4K2A, CDK4, BCAT2, SCD, PI4KA, ADIPOQ, SDHB, PRIM2, ERCC2, SESN2, SEMA4A, PLA2G4C, PPM1M, VAPA, RGL2, NMRAL1, PRKN, TIMP1, OGDHL, TMEM45A, CIDEC, TNFRSF11B, LPGAT1, DEFB104A, ELOVL6, PPT1, LRRK2, IP6K1
Column: BLOODA_ADV-2025-016155-mmc2.xlsx-Supplemental_table_3-Unnamed_151

Genes (35): PHF20L1, PPP1R15A, LPIN1, DEFB104B, ELOVL7, ROR1, PRPS1, PLA2G4D, SIRT1, RPE, SLC25A13, PI4KB, OXA1L, ECE2, CLOCK, UBTF, PRKAA1, NNMT, SDHC, GLMP, TNFAIP3, NDUFAB1, TRMT10C, CDKN1B, CRAT, DRD3, IP6K2, PPP2CB, POLR2F, CALR, PI4K2B, KERA, ALDH3A2, ATG16L1, PTCH1
Column: BLOODA_ADV-2025-016155-mmc2.xlsx-Supplemental_table_3-Unnamed_152

Genes (34): MTR, SDHD, NFE2, PANK2, PIGA, ALOX5AP, PRKCD, DRD4, PI4KA, UCP2, CXCR4, SLC25A46, LPL, NDUFB8, CPNE1, SLC25A20, METAP1, PLEKHG3, PRPS1L1, ZNF514, ENO1, KHK, PLA2G10, IP6K3, PRDX1, TYMP, ROR2, PLA2G4E, PTGES, SELENON, DEFB114, CDKN2D, LTB, NQO1
Column: BLOODA_ADV-2025-016155-mmc2.xlsx-Supplemental_table_3-Unnamed_153

Genes (34): RPS6KB1, SOAT1, CDO1, PRPS2, PKD2, PALD1, CD151, PLA2G4F, GLRX, THRSP, PDLIM5, NDUFB7, PIGB, PI4KB, CPNE3, EDN1, SLC27A6, CSRP1, SLC16A1, UNC13B, PRKD1, ENO2, NDUFA9, PARK7, LALBA, IPMK, TRIM65, UQCRC2, SLC25A12, OAT, MBOAT1, DEFB118, PRDX2, PTPN11
Column: BLOODA_ADV-2025-016155-mmc2.xlsx-Supplemental_table_3-Unnamed_154

Genes (35): ADCY3, PLA2G5, MB, SELP, DNPH1, TIMM8B, EEPD1, MBOAT2, ITPKA, NDUFB6, PDE12, CPNE6, NR4A2, CENPA, N4BP2, UROC1, OAZ1, PIGA, PIGC, SLC25A13, FBLN1, CRAT, PRUNE1, PRKD2, VSNL1, PLAA, PTPN2, ENO3, EGFR, CEBPB, SLC16A3, SOAT2, DGAT2, LUM, PRDX3
Column: BLOODA_ADV-2025-016155-mmc2.xlsx-Supplemental_table_3-Unnamed_155

Genes (33): PIGF, PRKD3, ZMYM5, CEBPE, SEMA3E, ENO4, PDHA1, RRM1, SLC27A3, LAMP2, SLC25A18, SLC16A8, SELENBP1, LYVE1, NDUFA8, CASP3, XBP1, EGF, VARS2, PRDX5, CPNE7, EGFR, ITPKB, GLS2, MBOAT7, CER1, PLA2G6, PIGB, REN, DNAAF4, OAZ2, ALCAM, SREBF2
Column: BLOODA_ADV-2025-016155-mmc2.xlsx-Supplemental_table_3-Unnamed_156

Genes (33): BCAS2, ADD2, PIGC, PDHA2, ENPP1, CPT1A, UPK3A, PIGG, HK1, PSAP, DNAJA1, UGP2, PLA2R1, RETN, PRKAA1, CLN6, SURF4, ATP7A, CRHBP, RRM2, CYB5A, ITPKC, CES1, MAN2B1, SLC27A2, NDUFB5, SEMA4D, MECP2, EHD1, ZBED6, SLC25A22, SLC25A14, OAZ3
Column: BLOODA_ADV-2025-016155-mmc2.xlsx-Supplemental_table_3-Unnamed_157

Genes (33): PSAPL1, KAT5, THADA, GPX1, CD320, PLAAT1, ENPP1, CUX1, SLC27A5, NFIL3, ZBTB20, SERPINA12, SLC25A27, MAN2B2, RPS7, ENPP3, NQO2, CPT1B, LGALS8, MFSD2A, NDUFB4, PIGH, OCA2, TRAPPC5, AURKA, DYNAP, PIGF, RXRA, CFLAR, PDHB, RRM2B, SLC25A51, PRKCD
Column: BLOODA_ADV-2025-016155-mmc2.xlsx-Supplemental_table_3-Unnamed_158

Genes (31): SNCA, PHKG1, ODC1, SLC27A4, NDUFB3, PIGG, SAR1B, CFTR, CPT2, MEST, SAMD8, NDUFA7, PTK2B, SPIN1, E2F1, PIGK, SUCLA2, RPLP1, ZNF236, SERPINE2, ENPP7, URAD, PPP2CB, TRPC6, MAN2C1, LCAT, PINK1, PLAAT2, ENPP4, RPUSD3, TLCD1
Column: BLOODA_ADV-2025-016155-mmc2.xlsx-Supplemental_table_3-Unnamed_159

Genes (31): MRPL41, SUCLG1, MPPE1, SCCPDH, CHMP5, PIGH, CTPS2, ZNF185, HAS1, SIRT1, NT5E, MANBA, EPRS1, SCARB1, XDH, LCLAT1, ALOX15, CPTP, SOD2, PIGL, NDUFA6, FOXA3, EDN1, OGDH, PTPRK, TLCD2, PPIF, PCTP, NDUFB2, PLAAT3, CHUK
Column: BLOODA_ADV-2025-016155-mmc2.xlsx-Supplemental_table_3-Unnamed_160

Genes (30): SCP2, PLAAT4, EDNRB, MINPP1, MDH1, MMP2, ERFE, MTM1, CYBA, CITED1, SUCLG2, TLCD3A, GPC1, RHOA, PIK3R1, OTC, PTPRN, ENTPD4, PIGK, NDUFB1, SRD5A1, SIRT2, UGP2, LDLR, BMERB1, CREM, RYBP, SERINC1, PIGM, CRAT
Column: BLOODA_ADV-2025-016155-mmc2.xlsx-Supplemental_table_3-Unnamed_161

Genes (31): PDHB, MMP3, PIGL, STEAP4, ESYT1, NDUFA5, PLAAT5, PNMA6A, PIGN, MDH2, SLC25A4, NHERF1, CLDN1, ENTPD7, ESCO1, GPC1, SURF1, SDHA, PAH, CREBBP, LPL, MTMR1, TFPI, EFNA5, PXN, LIPC, SEC24A, MXI1, NEURL1, TLCD3B, SFTPB
Column: BLOODA_ADV-2025-016155-mmc2.xlsx-Supplemental_table_3-Unnamed_162

Genes (31): CKMT2, PAOX, GIMAP1, PLB1, TLCD4, GPC3, CLDN4, TACO1, ALOX12, TNFSF13, SHH, ESYT2, SGMS1, LIPE, EP300, MTMR14, SATB1, SURF1, RACK1, EFNB2, ADSS1, APOA4, PIGM, MTX2, SOX9, LXN, CRLS1, SDHAF2, PIGO, NAGLU, MXI1
Column: BLOODA_ADV-2025-016155-mmc2.xlsx-Supplemental_table_3-Unnamed_163

Genes (31): MTFP1, WSB1, EGFR, TIMMDC1, PIGN, TAFAZZIN, SIRT1, CLOCK, SRC, SDHB, EPHA2, FCMR, TM6SF2, SGMS2, PAPSS1, MTMR2, ACOT7, RELA, MDH2, CROT, ABHD5, LIPF, GPC3, ESYT3, NFS1, PIGP, PLBD1, BBLN, TRAF2, GCNT2, NCAN
Column: BLOODA_ADV-2025-016155-mmc2.xlsx-Supplemental_table_3-Unnamed_164

Genes (31): SLC25A28, SDHC, FABP1, CSNK1G2, COXFA4, TMEM126B, CYP2C19, MTMR3, NBL1, GPC4, NDC1, FAR1, CMPK2, DUSP6, BPNT1, SPP1, LIPH, PIGO, THAP11, STAMBP, GLRX2, EGLN2, PAPSS2, RPS7, GAR1, PCDHB9, PIGQ, SGPL1, PLD1, RHOB, TMEM97
Column: BLOODA_ADV-2025-016155-mmc2.xlsx-Supplemental_table_3-Unnamed_165

Genes (30): FABP12, EIF4E, SLC25A21, SGPP1, RIPK1, NDST1, PCBD1, MTMR4, ACY1, PLD2, GPC4, SDHD, VHL, FAR2, UQCC3, CNGA3, SREBF2, CSNK2A1, ADIPOR1, LIPI, RBM7, CFAP418, TMEM186, PIGP, PIGS, MMP9, ACAD9, TREM2, TEK, IDH3G
Column: BLOODA_ADV-2025-016155-mmc2.xlsx-Supplemental_table_3-Unnamed_166

Genes (31): SGPP2, ASGR1, SLC25A20, NDUFA3, DNM2, FABP2, PIGT, MTMR6, TSKU, CYB5A, TGFB2, CNOT1, CYP2C18, PDHA1, UQCR10, LMF1, FBP1, PLD3, CD36, ELK1, SHMT2, CA12, PIGQ, DIPK1A, FAM89A, NDST2, TRAP1, SSTR4, RIPK3, DBI, CSNK2A2
Column: BLOODA_ADV-2025-016155-mmc2.xlsx-Supplemental_table_3-Unnamed_167

Genes (30): CHRNA3, NDST3, SURF4, SLC22A15, UCP1, SIRT3, CSNK2B, BAK1, FABP3, NDUFA2, UQCR11, FHIT, SLC23A1, PIGS, TNF, PLD4, ACP6, ROMO1, EGLN3, CCNA2, PIGU, CNOT2, LPCAT1, EP300, ACACB, MAP3K1, ZNF205, PDHA2, TSPO, MTMR7
Column: BLOODA_ADV-2025-016155-mmc2.xlsx-Supplemental_table_3-Unnamed_168

Genes (31): EPHA3, PIGT, IMPACT, RPS3, TIPE3, ADIPOR2, CNN3, SLC25A14, PKLR, FABP4, DUT, SLC30A5, FIGNL1, SLC35A3, SLC25A23, FBLN2, SYK, PDHB, PIGV, EIF4EBP1, LPCAT2, MTMR9, UQCRB, NDUFA1, ASB7, CNOT9, CTSA, TTC39B, PLD6, NDST4, UCP2
Column: BLOODA_ADV-2025-016155-mmc2.xlsx-Supplemental_table_3-Unnamed_169

Genes (31): ACAT2, NHLRC1, FIS1, PIGU, RPS21, H3-4, FABP5, SLC25A23, MVD, CAT, TPBG, PDHX, SLC25A22, LPCAT3, THBS1, SMPD1, TREM2, EPHB2, CUBN, MDH1, GART, IMMT, UQCRC1, SLC35E1, SYNGR1, PIGW, CNP, UCP3, S100A7, USF1, PLEKHA1
Column: BLOODA_ADV-2025-016155-mmc2.xlsx-Supplemental_table_3-Unnamed_170

Genes (30): SLC25A33, REXO2, PHGDH, USF2, COX6C, ACAT1, PHACTR4, UQCR10, PIGX, SLC7A8, MVK, CNNM4, CYP11A1, CNR1, GLIPR1, SCGB1A1, ERRFI1, MDH2, TSC2, PIGV, PLEKHA2, UQCRC2, CDC50A, FITM2, SMPD2, CRK, LPCAT4, GCK, NUP107, GGA1
Column: BLOODA_ADV-2025-016155-mmc2.xlsx-Supplemental_table_3-Unnamed_171

Paper: PMC12874316 (part 5 of 7)
